Paper: PMC12952907
Gene lists read by software from the paper's tables and supplementary files (Rummagene). Names were converted to human gene symbols, whatever the organism studied; row order is not kept.

Column: NIHMS2148640-supplement-Supplementary_Material.pdf-0-Gene_Genomic_Region
Genes (25): ADNP, AGTPBP1, AIRE, ALDOB, ALG12, BRPF1, CA5A, COL11A2, DGAT1, DHCR7, HPRT1, KMT2D, MMP21, MUSK, NOTCH1, P4HTM, PEX1, PIGV, PTPN11, PURA, SETD1A, STXBP1, TRAPPC12, WDR81, WT1

Column: NIHMS2148640-supplement-Supplementary_Material.pdf-1-CA2
Genes (34): CHAMP1, CPS1, DBT, DEPDC5, DMPK, DNAH11, FOXF1, FOXG1, FRAS1, GLDC, GPX4, IGHMBP2, MOCS2, MT-ATP6, NDUFB3, NLRP3, NOTCH2, NSD1, OCRL, PIGN, PLPBP, POGZ, PRF1, RAC1, RAF1, RBM10, RRAS2, SERAC1, SKI, SMARCA4, SOX9, TGFBR2, TRMU, TWNK
